Paper: PMC7142020
Gene lists read by software from the paper's tables and supplementary files (Rummagene). Names were converted to human gene symbols, whatever the organism studied; row order is not kept.

Column: 41388_2020_1198_MOESM1_ESM.docx-1-Gene_name
Caption: 54 HCC patients from Heidelberg University Hospital (HIPO-HCC cohort, N = 54; Supplementary Table **S1**)  SUPPLEMENTAL MATERIAL
Genes (51): RBPJL, PSEN1, DTX1, APH1A, NCOR2, DTX3, SNW1, DLL3, MFNG, DVL2, DVL1, NOTCH1, HES1, DMXL2, CTBP2, PSENEN, JAG1, RBPJ, HDAC2, DTX4, KAT2B, EP300, MAML1, NCSTN, KAT2A, CTBP1, LFNG, DTX3L, HES5, GXYLT2, CREBBP, DVL3, DLL1, NOTCH2, JAG2, PTCRA, CIRSR, APH1B, NUMB, DTX2, RFNG, NOTCH3, NOTCH4, PSEN2, DLL4, ADAM17, MAML3, HDAC1, GXYLT1, NUMBL, MAML2

Column: 41388_2020_1198_MOESM1_ESM.docx-2-Gene
Caption: 54 HCC patients from Heidelberg University Hospital (HIPO-HCC cohort, N = 54; Supplementary Table **S1**)  SUPPLEMENTAL MATERIAL
Genes (14): NOTCH3, LFNG, HES5, NOTCH1, GXYLT2, DMXL2, DLL1, NUMB, NOTCH4, DTX1, NCSTN, DTX3, DVL2, DTX4

Column: 41388_2020_1198_MOESM1_ESM.docx-4-GeneSymbol
Caption: 54 HCC patients from Heidelberg University Hospital (HIPO-HCC cohort, N = 54; Supplementary Table **S1**)  SUPPLEMENTAL MATERIAL
Genes (20): ASGR1, CCL20, NR0B2, AHSG, ZFP36L2, LDHA, SLC7A2, CGNL1, PDGFA, AGMAT, ODC1, BCOR, CP, APOB, ANGPTL8, SMLR1, CEBPA, HES1, EFNA1, RBP4

Column: 41388_2020_1198_MOESM1_ESM.docx-5-Gene
Caption: 54 HCC patients from Heidelberg University Hospital (HIPO-HCC cohort, N = 54; Supplementary Table **S1**)  SUPPLEMENTAL MATERIAL
Genes (23): SOX2, NOTCH1, SRSF4, CDH2, LDHA, HES5, SKIL, MCAM, PDGFA, NES, MCM2, FOXM1, CCND1, AFP, LGR5, HNF4A, HES1, ODC1, TEAD4, SOX4, VCAM1, VIM, KRT19
